Paper: PMC9620695
Source: Rummagene, which extracts columns of genes from supplementary tables. Genes are given as human symbols even where the study used another organism, and not in the table's order.

Column: 13059_2022_2798_MOESM2_ESM.xlsx-Table_S2-Unnamed_1
Caption: We selected a total of 56 SNPs in **2**  Additional file 2: Table S1. Phenotypic characteristics of healthy volunteers (Full set and population subsets). Table S2. List of SNPs, genes, location, type, and minor allele frequencies genotyped in this study. Table S3. Detailed information of SNPs associations with metabolic characteristics. Table S4. Associations of FNIP2, FNIP1, FLCN and miR-181b expression with metabolic phenotypes
Genes (24): MIOS, RRAGB, FNIP2, SKP2, RPTOR, LAMTOR3, WDR24, SESN3, SLC38A9, CASTOR1, RNF152, KPTN, RHEBL1, LAMTOR4, LARS1, RRAGD, SZT2, DEPTOR, FNIP1, FLCN, DEPDC5, SEH1L, SEC13, MTOR

Column: 13059_2022_2798_MOESM2_ESM.xlsx-Table_S3-Unnamed_1
Genes (25): RPTOR, DEPTOR, SEH1L, RRAGB, CASTOR1, MTOR, SKP2, KPTN, WDR24, SEC13, SLC38A9, LARS1, FNIP1, SESN3, KICS2, RNF152, LAMTOR4, DEPDC5, FNIP2, MIOS, LAMTOR3, FLCN, RHEBL1, RRAGD, SZT2
